Gene lists read by software from the paper's tables and supplementary files (Rummagene). Names were converted to human gene symbols, whatever the organism studied; row order is not kept.

Genes (10): DAPK1 AKIP1 CUL4B CASC3 AHRR DMAP1 NOP53 ING4 CCNL2 FBXO32
Column: fphar-12-716226.nxml--Peptide_name

Paper: PMC8421526
